Paper: PMC4358659 (part 3 of 3)
Gene lists read by software from the paper's tables and supplementary files (Rummagene). Names were converted to human gene symbols, whatever the organism studied; row order is not kept.

Column: msb0011-0787-sd5.xlsx-Nonspecific_SAINT-Filtered_Prey-Unnamed_1
Caption: majority (345 out of 355) of the detected interactions (Supplementary Tables S4, S5 and **S6**)
Genes (1339): SDAD1 BCLAF1 LARS1 ZNF420 HNRNPC CBX8 ISOC1 MCTS1 KPNA6 TUBA1B PDCD6IP CPNE1 ILF2 PHF5A YTHDF3 PITRM1 SFXN1 TRIM26 PPP6R3 PDIA6 DSC1 DYNC1LI1 MDH1 SNRPD3 NDUFA9 LSM14A SSB PGM1 LAP3 SP1 HNRNPAB PARN IQGAP1 S100A7 PLRG1 MAP2K2 CLTC FUBP3 DSP ZNF771 BUB3 ST13 FIP1L1 ATP2A2 TRIP13 KPNA1 SUB1 UBE2M MAGED1 CFL1 RMP64 HCFC1 HNRNPU NNT RBMX TYMS OAT SPRR2E TSFM NAIF1 ACOT9 PMPCB THOC2 ABCE1 DHTKD1 VDAC1 TES UFD1 UCHL3 GDI1 NAXE PARD3 GSPT1 ANKHD1 IDH3A TMEM209 CPSF6 NUP54 SDHA PTGES3 PRPF6 PITPNB CMSS1 PTCD3 TOP3A PDHA1 ATP5PD NUP133 HNRNPH2 SNRNP40 TGM1 EEF1D CORO7 SRPK2 CNBP PCNA RAB35 RRP9 UBA2 PHPT1 ZNF226 EIF3G TERF2IP CANX PCMT1 GANAB ELOB PPA1 MTAP TRMT61A CDK4 GART CRYZ HSPA1A DHX8 CAD POLR2A RANGAP1 PRP4K SLC1A5 ACTG1 CALML5 LCOR SP3 CBR1 AP3M1 VRK1 IMP3 ZBTB10 ARL6IP4 PPIG TP53BP1 EIF3D PPIF SLC25A10 LRRC59 DDX3X DYNC1H1 HMGB1 NCAPH H2BC9 LTA4H LUC7L3 ACTBL2 PSMB4 PDCD6 SLC25A5 SND1 CHERP SNRNP200 FCF1 CSE1L ARID2 FH DAZAP1 RNPEP DARS1 SF3B5 ATAD3A GSR NUP155 IARS2 ACOT7 SENP5 YLPM1 EXOSC1 MFAP1 RBPMS CHMP1B PRKAG1 RPA3 EIF3I EXOC4 NSFL1C SUCLA2 RPA2 ATAD5 HBB UBTF PARK7 SEC62 AIMP1 NAA10 DLX1 KDM1A PIP CSDE1 RUVBL1 PSMA6 STOML2 VAT1 PPP2R1A HNRNPA2B1 SART3 ZNF574 ZMYND8 RRM1 HNRNPD AARS1 SSRP1 SQSTM1 CETN2 GKAP1 ZNF106 WDR18 CHAF1A CSTA EIF3F USP14 C3 GPC6 AP1B1 NUP160 DCAF7 SUMO1 HADHB ZIC2 PAFAH1B1 DDX23 ZFP30 ERP44 PPIH SART1 LAMA3 DDX41 DDX20 TOMM22 RAB14 MYO1C PDLIM1 TTF1 DHX29 IPO4 CSRP2 ARG1 THOP1 TIMM44 MDH2 HNRNPA3 ATP5F1B DSTN SLC25A13 ATP2B1 ZMYM3 CPVL DNAJA2 TINF2 ELP1 ZC3H11A PUM1 MTHFD1 RAP1B GFPT1 RPS19BP1 NUP37 H2BC11 RSBN1 TUBB4B SNX2 APEX1 XPOT BAG2 PRKDC HEXB UHRF1 VCAN DIMT1 MBD3 DHX37 RAB5C PSMA5 CHAF1B PRRC2A SDF4 ACTR2 SMU1 CHMP5 SLC25A11 ATAD2B CPSF4 PRRC2C TIAL1 XPO7 ETFB MT-CO2 PSMD13 PSPC1 SLIRP HSD17B10 SNRPD1 RIF1 COPB1 CDC40 ZC3H18 CMAS SNRPF TBX3 GIGYF2 MYL12B ASCC3 ERAL1 DPP7 HSPBP1 PFKP TBCE PTBP2 ACO2 NUP35 LCP1 TCOF1 ELAC2 POLRMT ZC3H13 RAC1 ESYT1 TRIM11 EIF2B1 WRNIP1 MCM3AP SMC1A FSAF1 TRIM28 TMEM201 SEC61A1 MYH9 MSH2 ACLY NOMO3 GMPS WDR82 DYNLT1 UTP23 CBX4 IRF2BP2 DHX9 LDHA CLIC4 PMPCA TRAP1 NCBP3 PHGDH PSMB6 F2 PRPF40A CAT SRP68 ETFA HSPD1 SCAF11 CHCHD3 GGCT RRM2 PABPN1 AHCY RNF2 KPNA3 PEBP1 CCDC59 L3MBTL3 EIF4G2 AP2M1 HSP90B1 ZBTB11 SLC3A2 GAPDH WARS1 UBE2N NUP188 BCAS2 XPO5 PAF1 ILF3 PYGL NUDT21 DNM1L COPB2 USF1 ZNF850 STUB1 ZNF787 NSD1 ATP5F1A PSMA7 PRPSAP2 IMP4 TKT PCBP1 S100A6 TPR PHB2 ZNF281 PSMD14 SAR1A TNPO1 SEC63 PAICS ACBD3 EIF4A3 IGF2BP2 FARSA SMC6 ZNF512B RNPS1 FLNA HSPA8 STIP1 SHMT2 H2AZ1 NID2 MAGOH KARS1 SNRPA1 FARSB PTPN1 UMPS TARS1 CUX1 DCXR HNRNPDL SRSF1 IDE CMPK1 CLIC1 DHX36 LRPPRC NDUFS2 PBRM1 CBFB EEF1A1 SF3A1 PSMB5 ME1 ESD ERH RAB1A AP1G1 ECHS1 AKR1A1 EEF1E1 USO1 CCT8 TRA2A ATP5MG CCAR1 TPI1 SMARCC2 RO60 C8B EIF2S1 NDC1 IMPDH2 GPI TUFM GOT1 ZNF483 MYL6 ACSL3 NID1 GYS1 RFC3 KIF22 CBS AGO2 FANCI IDH3B TSLIG3B PGAM5 ERC1 STK26 STT3B ALOX12B NDUFA10 PSMC4 AKAP8 EMC1 SEC24C EIF3H FMR1 MAP7 CNOT1 HNRNPA0 ALYREF TBL2 ANXA1 PTBP1 SNRPA SLC25A3 RBM15 TXN WDR5 PRKCSH SRRT RBBP4 HNRNPA1 ALDH9A1 ACADM RAB18 PPIL4 P4HB AIMP2 SERPINH1 HMGB3 TUBA1A EEF2 RUVBL2 CTTN ZNF845 SAP18 TPP2 C12orf43 ALDH18A1 PSMD3 APOBEC3F LUC7L ACD CAPZA1 NDUFAF3 POLR2B ABT1 GNAI2 IMMT HMGCS1 SUCLG1 SRFBP1 NCLN NOM1 GPHN APEH CALR IRS4 CEP170 PSMA3 YTHDC1 PFN1 DYNLL1 AURKB KAT6A ABCD3 MIOS CAP1 HPRT1 MAPRE1 HADH GNB2 HSD17B4 CDC5L CASK SRP14 GTF3C5 YBX1 COPE SEC23B NUP62 SDHB KPNB1 MDN1 SMC3 NT5DC1 TECR PGD USP5 AGPS G3BP2 TIMM50 AAMP GLUD1 GEMIN5 MATR3 PRKRA SERPINC1 RBM14 TUBB6 UQCRC2 TRIM21 HNRNPH1 LBR RAB21 CCT4 MYO1B DDX5 KAT7 LMNB1 PSMC3 PSME3 TUBB3 MCM5 ALDH7A1 BSG ARCN1 SMC4 SRPRB ESF1 XAB2 AHSA1 RBM17 TMX1 BUD31 PSMB1 FXR2 ATP1A1 NXF1 NMNAT1 KPNA2 EIF2S3 SOD1 CDK1 HAX1 TERF1 ALDH2 TLN1 NUP93 EXOSC4 SPTAN1 GPC1 EFTUD2 SF3B1 DCD AKR1B1 KHDRBS1 CAPZB MYH10 EDC4 ADSL PA2G4 PGLS HMG20A ZNF638 UBA1 HARS1 GTPBP1 GNAS NUSAP1 KYAT3 NKAP PAIP1 AZGP1 TSLIG3A RAC3 PRDX2 OPA1 FUS SRSF7 HLA-A AK2 PCBD1 SEC13 H2AC11 PFAS GLG1 UQCRC1 CCT2 CCT3 TMA16 DDX42 EIF3B HNRNPM CCT6A IDH2 RAN CCDC47 PPIB AKAP8L MAGOHB RAB7A SPTBN1 LAMA1 CHAMP1 CTNNA1 FDFT1 TTN HDLBP RUNX1 SRP9 ATP6V1H HSPH1 DDT GTF3C3 HERC5 SUGT1 USP39 GSS EXOSC9 CYFIP1 FLG2 EDC3 DUSP11 NUP210 NIT2 ZBTB48 SEPTIN9 PCK2 ANKRD17 H3C1 RALY FDPS CTPS1 KCTD12 HEATR1 LAMA4 TGM3 NUP98 LDHB MTPN PRMT1 OLA1 CKAP4 H3C15 SORD RCC1 COIL CPNE3 PFN2 CPSF1 RTCB UBE2V2 BRPF1 SF3A2 INA EIF2A UCHL5 DDX17 CDC37 TRMT1 HSPA5 DIS3 PDCD2L CCT7 WDR1 RPN1 PDCD4 AARS2 ATF4 VEZF1 UTP3 MBD2 NOL12 SEH1L GPX4 CKAP5 SLC16A1 ZFR SF1 SKIC2 NOLC1 IARS1 MYO6 DBN1 EPRS1 MACROH2A1 SRM SFPQ NCBP1 H2BC5 PPIA PSMB2 GNB1 HADHA THRAP3 ERLIN2 DNAJB11 ATF3 GNL3L USF2 ZNF687 HNRNPUL1 CSK SPIN1 EED PGAM1 ATP6V1A IPO7 NUDT19 SDC4 PAXX PSMD4 HNRNPL HOOK3 LGALS7 PSMD8 IPO5 NPM3 PSMA1 DSG1 PNKP FLG GCN1 POGZ SUMO2 HNRNPH3 OXCT1 TOP3B CORO1C LMNA PSMD1 BTBD1 HMGB2 TP53 EIF3E GK YWHAZ PCBP3 PURB CSTF3 YWHAQ SMC2 ALB DDX46 MTF2 EPPK1 MAD2L1 CUL1 SF3A3 SET EPB41L2 CEBPG EIF2S2 MPST APOBEC3C USP9X ADPRS YTHDF1 CCT5 COASY PAFAH1B3 VPS35 PRPS1 UTP25 MAT2B PSMD12 C1orf35 EXOSC8 ME2 TUBB2A ANXA2 SPTY2D1 SF3B3 GET3 UBE2V1 DLST ANP32E SRSF3 RACGAP1 DNM2 APOD PSMC5 CSNK2B YTHDF2 NME2 DPYSL2 PRDX3 INCENP AHCTF1 CS SNW1 SPRR1B PSMD2 TOE1 NTPCR EIF4B ECH1 CYP51A1 PDIA3 PPP5C HYOU1 ECI1 ATP5PB UBE2K AGA CSNK2A1 ALDH1A2 FLNB OGT PSAT1 RAB2A COL4A2 XPO1 DNAJA3 PRPF3 CUL2 EXOSC5 ZFP82 NCAPD2 PSMC2 RAB1B NACA TDP1 SLX9 SMN1 NRDC SRSF6 POLDIP3 ERCC5 SNU13 LAMB2 CEBPB MPI PPP2R2A TXNRD1 DDX28 ANXA11 BCAP31 PRDX5 HERC2 RFC2 TELO2 PTK7 STRAP SRSF9 SKP1 HSD17B12 ADK MYEF2 PUS7 GNAI3 ZNF292 HOXA10 RANBP2 DEK TUBB2B CBX1 SRP72 CHTOP CPSF2 RAE1 NUP107 AP2B1 PSMC6 TUBB GSTM3 EIF2B4 SEC22B VCP DDX1 UBR5 KIF2A HSP90AB1 EIF5A HNRNPR TRMT10C POLR2E SNRPE DDOST TSPYL1 TPT1 SF3B6 AGK LTV1 RDH11 ZNF593 RBM39 CDCA8 SUPT6H RBM10 NPEPPS NDUFS7 SNRPD2 SKIC3 SRSF2 NSF PPAT SGTA HOXD13 AAAS RBM25 PRMT5 PRPF4 ARF4 ZNF768 PRDX1 MCM3 MCCC2 ARPC2 PNN PTPN11 BLM AP1M1 POLR1C PSMD6 TRMT2A TXNL1 MAP7D1 TOMM40 NR3C1 CKAP2 IK ZCCHC17 MYO1D CNN3 PIN1 MTCH2 MIF FARP1 ETF1 C7 SH3GLB2 VAPA PFKL TASOR ACTL6A VCL NAMPT SRSF4 ARGLU1 SARNP HINT1 KMT2A SPATS2 EIF1AX TRA2B RAB11A TCP1 HACD3 SNRPB SRI ZNF326 ADSS2 TASOR2 PGRMC1 RBM22 KHSRP SRP54 PSMB7 NLE1 HOXA5 SF3B2 NFIB SRPK1 ZFHX4 NOB1 ARF3 H2AC20 ZFX POLR2H RBM4 PHB1 IMPA1 SERPINB3 RFX3 TXNDC5 PKM TAGLN2 SEC23IP PPP2CB DHX15 AIFM1 ACTN4 VDAC3 LSM12 EZR PPP6C UBE2L3 RCOR1 SRSF5 ACP1 LMNB2 DLD GATD3 ACACA SMCHD1 ABCF2 PAXIP1 PREP CENPP SSR1 NUP214 EPB41L3 NDUFS1 GOT2 ENO1 GSTO1 CYB5R3 ZNF609 IQGAP2 CLTA NMT1 WDR33 HOXC9 SKIC8 EIF6 FUBP1 BTBD2 SMARCA4 DDX55 CDK11B MCMBP TOP1 RECQL ZNF100 C18orf21 FASN JUP HEBP2 CDKN2AIP LUC7L2 ZBTB4 H1-0 TMED10 UQCRFS1 U2AF2 DHFR EIF4A1 CTBP1 CNP MCM7 PRPF8 TTLL12 TBC1D5 NAA15 TOP2A COPS5 SEC16A SSR4 HBA1 SRSF10 G6PD HNRNPUL2 TFIP11 FXR1 TERF2 DUT PKP2 RFC4 PCID2 HRNR SON C5 RHOA NUP88 MAPK1 PSIP1 UBA6 RARS1 EHMT2 PLEC ADD1 LMAN1 PRPF19 PDHB SLFN11 POLD1 HNRNPK SERPINB6 IDI1 ADRM1 UBXN7 PSMD11 PINX1 CALM1 WDR74 GLRX3 ACAT2 NEURL4 SSBP1 UBP1 NONO ANP32A MTHFD1L SNRPB2 TFRC C8orf33 SEC23A ACIN1 PSMA4 SLC25A6 PRDX4 SYNCRIP KTN1 GLO1 WDR77 TNPO3 ZNF512 WTAP LAMA5 NOL7 SURF4 OTUB1 PDS5A NFIX CSTB NDUFS3 LRRC47 FHL1 MCM6 NAP1L1 BLVRA ZKSCAN8 ANXA6 COPG1 ASNS TAF15 FLOT1 ACAA2 SUZ12 BOLA2 ZNF319 EEF1G EWSR1 CBX3 PPP2CA VDAC2 MMS19 DNAJA1 NUP85 CDC23 U2SURP EIF3M GPS1 POLR2C AHNAK HNRNPF GDI2 NUCLEOLIN ACAT1 UBAP2L ZC3H7A FTH1 ZFP62 CAPNS1 CASP14 EIF5B TOP2B DCTN1 PMVK HSP90AA1 ELAVL2 NHLRC2 ALDOA ECPAS ZC3H14 PSMB3 NFIC NUP205 APRT COPS3 COPS2 RTRAF CAND1 MEPCE ELOC NAA50 PRDX6 ZNF668 SF3B4 ANXA5 GNPDA1 COL4A1 SEPTIN7 SHMT1 OSBPL8 TFEB YARS1 FLYWCH1 ACTR1A CKB XPC HSPA4 ERP29 YWHAE CLINT1 C6 NOC4L CAPZA2 KPRP ARHGDIA PHF8 NPM1 ELAVL1 PSMA2 PCBP2 UTP11 LRBA VIM RPN2 ARPC4 RBM8A RFC1 SLC25A1 YBX3 CHORDC1 RCL1 LONP1 TRMT6 ZNF616 DRG1 SCML1 PPHLN1 RNGTT ATP5PO ISYNA1 NUDCD2 CPSF7 AP3D1 DPYSL3 CWF19L1 EIF4G1 DDX56 PHF6 ZNF346 SEC61B NAE1 PFKM PURA CIRBP DPM1 HSPA9 HK1 SULT1A1 HOXD11 ZFTA CUL4B NME1 GTF3C1 ATP5F1C HSPA2 IDH1 CTSA LIN28B MSI2 NFX1 ANP32B STT3A YWHAB RPA1 SPEN ACADVL PUF60 NUDC ADH5 TUBA1C SAE1 KPNA4 RBM6 TALDO1 CRNKL1 TBL1XR1 ZNF629 AQR TARDBP SPCS2
